Paper: PMC4180276 (part 2 of 3)
Source: Rummagene, which extracts columns of genes from supplementary tables. Genes are given as human symbols even where the study used another organism, and not in the table's order.

Column: pone.0107574.s002.xlsx-Sheet1-Unnamed_27
Caption: and skin fat were much larger than between time points within tissues (Fig. 5, **Table S2**)  Differentially expressed genes between sample pairs. (XLSX)  Click here for additional data file
Genes (2063): CD9, PECR, SRPX, SLC25A42, PDLIM2, ARAP2, SAMHD1, RALY, LECT2, PSMG1, ANAPC10, RASL10B, ZYX, AIFM3, RAB40C, C6orf132, OLFM2, JADE2, KIAA0319, PLK2, MCM3, MDFI, SEC61G, CDC42EP4, NCAPG, GNB5, SPIRE1, GPX7, SACK1B, MPZL3, PIP4K2B, SLC18A2, GPR68, MFAP2, LLPH, PGM2L1, STK17A, SPOCK3, ABCB9, MARVELD2, SH2B2, PITPNM2, SFN, ENDOD1, PLEKHA6, LPAR5, HOXD10, GNAT3, STOX2, NAALAD2, PCP4, GPATCH3, PCDH1, FMNL1, TXNDC17, HGF, PTGR1, OAZ2, DRAM2, EFNA1, SLC7A6OS, CBS, ABCD2, ANKDD1A, CENPI, FABP5, LATS2, UBTD1, DHRS9, BARX2, PHYHD1, RAB25, MAP2, TMEM33, CACYBP, SPATA13, DNAH1, NT5C2, PDE5A, ULK1, FAT2, ARHGAP22, PODXL2, SLC26A8, SQLE, PTPRD, MYL10, CACNA1E, TMED4, ABHD6, LYVE1, USP12, MOGAT1, TICRR, NGEF, GFRA3, CP, DYNLL1, PROM2, DLGAP5, UBE2V2, MSANTD3, MEMO1, ATP13A4, SLC11A1, PLEKHD1, TFCP2L1, POPDC2, AKAP13, PRELID3A, LLGL2, MDGA1, CCNF, CALHM2, SLURP1, GRIN3A, IMPA2, SLC1A6, SFXN5, KPNA7, HOMER2, BPGM, CPTP, ZIC3, ATP8B1, PGM5, MME, RNLS, SLC22A5, CCNA2, POC5, SLC1A3, EPGN, KCNAB1, RPL38, MUTYH, RASEF, CLMP, ADRA1A, DCST1, TESC, RGS12, MYH15, GREM1, EPHA8, CHGB, COA8, MMS22L, FAM107B, SOCS5, LSS, RGN, EPHB6, ELF5, S100A14, SCNN1D, KNL1, ARPP21, KDF1, SPINK6, VSIG8, SCARB1, TMEM9, HOXC10, TRIM35, GDPD2, HAS3, PLS1, CNDP2, AQP11, GADD45B, CCDC127, BMP7, PHLDA2, MRPS28, SNRPE, AK3, KNTC1, CLEC19A, TFPI, DAPK2, CDK14, KIF20A, DIPK1C, PRXL2A, PI16, ESYT3, GRAMD1C, OLFML2A, CTBP2, HRH1, MAP1S, LIPG, SYPL1, STXBP1, DHRSX, HAO2, CLDN4, VPS37B, PRDM1, PM20D1, NHP2, CCKBR, SHROOM3, SINHCAF, DLX5, BARD1, PTCHD1, MRPL58, TRIB1, MTUS2, PAPPA, CYP21A2, JAM3, ETV4, DGKG, QSOX1, GPSM2, KHDRBS1, CPA1, EPHB3, KLF6, PARD3B, PLB1, CHRDL2, MB21D2, NHERF1, MSX1, COL23A1, RET, FKBP1B, FSAF1, MAD2L1BP, ASPA, EPB41L1, HERC4, PAK1, NR5A2, CRH, EEF1AKMT1, KLF5, MIX23, MAT1A, MATK, SIK1, KCNG3, RUNX3, PLCB2, FABP3, ATP6V1C2, ODF2L, CHKA, AZIN1, ELOVL7, DOCK10, SPOCK1, CYTL1, DNAJC12, ENY2, PTGER3, LMNB1, FNIP1, CERS4, EXOC3L4, SDR16C5, GAN, TOX2, LGR4, ADCY2, CRYBG2, HIP1R, RPS29, JAGN1, PAMR1, KIF14, HAP1, SKA3, KCNG1, SERPINC1, SULF2, SCIN, BYSL, TJP3, CDH6, SLC22A4, GJB6, THBS2, EPHA2, PANK1, COBLL1, ASB5, PROM1, GPR87, GTF2IRD1, VIT, CFAP74, IGFN1, TSC22D3, SEMA5A, HTATIP2, LIMD1, MMD2, PLK4, OGDHL, NDC80, HOMER1, SYBU, GABRP, SRMS, MYO7A, PCDH7, STAC, FERMT2, BLNK, PRNP, SLIT1, TNS4, MBLAC2, OIT3, DSG2, CA4, DTL, SACK1G, HECW1, ULK2, MDK, CRACD, SKA1, FANCB, ELOVL6, VSTM4, RNF144A, PLCH1, COCH, NDC1, DTNA, PIMREG, GPR143, NUP35, MYOM2, GFRA2, BCL11A, PTGDS, PPRC1, CKAP2, DKK3, SPART, ANO6, CCDC13, FHOD1, CLN6, SPIRE2, CRABP1, NUSAP1, USH1C, RASL11B, LGI2, BEST3, FBLN7, PYROXD2, SYNDIG1, GPT2, MAP3K13, PDE6D, HSF2, EFNB1, MLXIP, PKIG, EGLN3, WFIKKN2, CSTA, TMEM268, TTPA, PIP4P2, CDR2L, WDR26, UST, EPHA1, NPR3, NRCAM, FAXDC2, MOB3B, RFX4, MAP7, NFASC, HMGA2, RAD54L2, PCDHAC2, LMX1B, FZD9, SLC27A4, CPZ, PASK, PIEZO1, INPP5K, NR1H3, DPH3, TOR4A, NCKAP5L, LYPD6, POLK, MEX3A, ATXN1, NOC4L, ASPG, ADCY5, CLDN1, BSPRY, NRP2, TMED5, HSPA12A, KNOP1, CDC7, ARHGEF10, PCBD1, SGCD, APOA1, CIDEC, ZBTB16, ERMP1, LAMC2, GATA3, EMILIN3, ACKR2, CYP2D6, TM4SF1, PRR5, UCHL5, DYSF, LPAR1, TRIM13, NUTF2, RBM43, MTMR1, NRBF2, SYTL2, TUBB, PLCH2, STX11, HEY2, TGM4, FILIP1, CBL, NWD2, BTG2, SPAG1, HOXB9, SCN2A, RAD1, PPM1K, ITGA2B, DOLK, TUSC3, SETD7, GM2A, ACSL1, ADK, KIF15, EIF4E3, TMEM132B, HSPA4L, DLG2, RASGRF2, SYTL5, FMO4, PPARGC1B, RNF43, VSIG10, SYT8, TENT5A, KIFC1, MSRB3, OSBPL3, GGCT, GINS2, PDK4, ATG9B, CREB3L2, CLIC5, BTBD6, DLG3, GPR85, CELSR2, APOLD1, MAOB, GPR156, HMGCLL1, ISOC1, NTN4, TFAP2C, AGMO, SCG2, SMG6, ADAMTS17, CAPRIN2, MAP2K6, AGTR1, DZIP1L, UPP1, ARRDC2, COL25A1, DEPDC1, CXADR, SLC7A3, GFRA1, IL22RA1, TNNT2, KIF21B, ARMH1, KCNRG, SLC37A3, PTCHD3, IGF2BP3, GOLIM4, CLMN, MORN3, BCL2L15, SLC52A3, MAP1LC3C, JDP2, ARFGEF3, TFAP2E, FAM3D, LOXL3, ST14, ATPAF2, SYNC, SLC15A1, MMP17, ARHGEF37, PMP2, TALDO1, SLC23A3, PITHD1, IL22RA2, EXD1, RUNX2, RBBP8, GRIP1, PDZRN4, LDB3, IGF2R, TRIP13, PHLDB3, ARHGEF39, MYOCD, SPTLC3, PRUNE2, IDNK, CDS1, ACER2, CEP250, ANOS1, ENGASE, TLE4, COLGALT1, GALM, CUTA, EBF1, CHAC1, BAG2, FOXN4, ASNS, CPLX1, CD44, E2F1, EFNA5, SSBP2, ZC3H4, HAUS1, FAM3B, LINGO1, PTGS2, KHDRBS3, CAPSL, TMEM101, NPBWR2, RASD2, FRY, RPS6KA6, VSNL1, FOXN1, PLCXD1, HYLS1, PDGFRB, NDST3, C1D, FAH, TPX2, TFAP2B, ISM2, B3GAT1, MMP23B, HLX, NECTIN1, NUDT1, PTPN13, OCLN, UBE2K, STRA6, LHX8, NTS, THY1, RNASEL, ACVR1C, GGT7, MIGA2, ACTN2, HSPB7, PADI2, SLC43A2, STRBP, PKD1, LPAR2, HOXD4, MKNK1, USF3, COL4A5, AGBL1, ATF3, SSH2, RCBTB1, CEP57L1, DNAJB9, MRNIP, MSMO1, TEX2, ABCA12, MOSPD2, SOCS2, UTRN, SAPCD2, PDE4D, CDC20, FBLIM1, ARHGEF5, KRT23, PTPN3, POF1B, TIAM1, SEMA4B, TJP1, GCGR, MAP2K3, CXCR5, RHOBTB1, IL17C, PSEN2, FARP2, BTBD8, TSPAN12, EMP2, GCAT, HINT1, STARD13, EGFLAM, GINS1, TMPRSS13, DRC1, IL4I1, TP73, LUM, SLC35B2, FZD10, DYNLT1, GPR162, RPH3A, SGSM3, SLITRK6, TNFRSF11B, FIBIN, FZD5, PARD6G, KBTBD11, HMMR, PARM1, RETREG3, ANKRD34B, PROSER2, FOXO3, INHBA, CYP1B1, POU2F3, RNF150, CLSTN2, CCN1, REPS2, NAPEPLD, ADAMTS7, HOPX, INIP, TNXB, CLIC3, KCNA6, MCOLN3, RHPN1, PCTP, PACSIN3, SGO1, C2CD3, OBSCN, CLBA1, KCNMA1, LRP4, MUC16, CYP27C1, PTHLH, GRHL1, ITGA1, ELMOD1, NELFE, ZFC3H1, MAPKAPK3, OSMR, MYF6, CTNNB1, RHBDD1, SLC25A4, BRCA1, CBFB, SRL, PTCH2, CAST, C22orf23, DNA2, SLC25A43, DIO2, TMTC4, AP3B2, SSTR5, TBX5, KIF26A, STAT3, SAMD11, ITGB2, GAB3, DUSP19, PAQR5, PPP4R4, TTN, SGPP2, SLC35G1, OGN, ACTA2, TUB, NCAPH, SLC60A1, TMEM125, TMEM229B, MPRIP, H2AJ, EGR3, CRIM1, SOX14, PTPRF, STARD8, PRIM2, KIAA0753, TENT5B, MED18, CEP55, MAD2L1, EAF2, FAAP100, PYGB, GLIPR2, SACS, LMNB2, SLC25A48, SLC41A1, SMPDL3B, ACOT12, TAF4B, ADGRL3, HES4, TSPEAR, PCDH10, CYP2R1, CNTN4, CDH19, LEF1, TOP2A, LDHB, MYCN, SLC5A9, TM7SF3, TMEM154, NMNAT2, ESRP2, SBDS, VGLL1, TIMP4, RASSF9, PANX2, SH3GLB2, TMEM254, POU3F1, HACL2, NEK10, KRT4, USP30, TMEM47, TNIP1, TNFRSF19, ITPKA, DCX, SSX2IP, ST8SIA2, B4GALNT3, INVS, RFTN1, SLC49A3, STK32A, PHLDB1, HIP1, RUNX1, CRTAC1, CAP2, PDIA2, LGR6, TSPAN15, CYP46A1, APMAP, FOXP4, ZNF750, RPP40, MYOM3, MAML3, CGN, BLVRA, TMEM63A, NSMF, LIMK2, SLC16A3, BAHD1, NCAPG2, RAD54L, SFRP1, FRMD1, COL21A1, WDR47, SIRT3, TIMP3, OTUD1, LMOD3, HSPB3, PNLIPRP3, PGAP4, ABHD17A, CD2AP, JMY, FBN2, HSD17B7, TPD52, RASSF7, HHIP, SEMA4D, ETNPPL, COL17A1, TCF21, ADARB2, NFKBIZ, OLFM1, CA12, MLF2, DDAH1, FAM135B, ANXA5, FYB2, GPER1, RGS1, GJA1, FANCE, SCUBE2, CCDC50, LRRC3B, N4BP3, PPP1R9A, TGM2, PPP1R17, DLL1, TBX20, FAM169A, APOD, TSPAN18, ARHGAP27, SSTR1, PLIN4, IRX1, SERPINB5, IL12RB2, ZNF598, ITGB4, RGP1, EEF1A2, SEC61B, STAMBPL1, THAP4, MAP6, TMEM150C, RASGEF1A, UNC5B, RBBP8NL, NSUN3, GDF2, RHOF, SLC25A17, RPS6KA2, YEATS4, CYP51A1, PNO1, HRH2, ADRB2, FN3K, PTPRZ1, DHCR24, GLI2, BMPR1B, RALGPS2, COL26A1, THBS1, KIFBP, ALS2CL, HSD17B14, FKBP5, BMP2, PRELID1, TBC1D9, ASPM, ZGRF1, S100A16, KNDC1, EFCAB12, STAR, PLCL2, CEP85, GSN, ZNF185, COL11A1, ZBTB20, MAPK13, GCNT7, F7, MAP7D2, SORBS2, TES, AAAS, SARDH, FZD3, ANKRD9, MASP2, MAPK4, VAV3, TAGAP, FDFT1, RTKN2, MATN4, ARHGAP31, SORL1, MGLL, PRKAG2, SPSB1, KCNJ3, B4GALNT4, C5orf63, SCG5, ADIPOR2, ATP13A2, SMOC1, TXNRD1, GNG12, C9orf85, ADRB3, EEIG2, ERH, TMEM63B, DENND2D, PDLIM7, POLQ, RIC3, RSPO1, PPEF1, TMEM79, MCM8, NGFR, NEFM, TSHZ2, RACGAP1, GALNT2, STEAP2, PPDPF, WNT3A, FAM124B, MASTL, DMD, GRHL3, CELSR1, SCNN1B, RAB27B, FAM43B, ARG2, MTCL2, PARD6A, DUSP3, PPFIA2, PITX2, TMEM132C, SLC2A12, ATP7B, ELOVL1, ARF5, CEBPD, LRATD1, SYNPO2, CMIP, SLC22A3, MOCOS, ARHGEF4, ASB2, FRAS1, FHDC1, RPL22L1, ITGA4, VRK1, CASP6, DPY30, TTC39A, CAMK1G, C8orf48, ADGRF5, PRR11, JAML, EZR, DNAAF9, SDC3, CTIF, WNT16, MDGA2, PLEKHH2, ITGBL1, ZFPM2, PKIA, DENND3, MMRN1, MCF2, MOCS1, CREBL2, RETREG1, SOAT1, TMEM51, ACOX1, TBX1, ENPEP, EZH2, RAPGEF1, TPM1, PRSS12, PTP4A1, POP5, RAB38, RADIL, NDUFA12, HDC, AMMECR1, PDCD2, PDLIM3, HPX, CCDC42, TTK, ITPR3, COBL, CTSH, FGFR2, CD36, FOLH1, DLX6, KCNIP2, CDK18, LRRC73, NOTUM, IRAG1, SACK1H, FBP1, CLPB, DYNC1I1, PDGFA, NRAP, NAV2, FNBP1, KIF18A, MCM5, DUSP26, BAG4, COMTD1, CPM, GLI3, MRPL2, CYYR1, SH2D4A, SOX5, CXCL14, CENPN, CSRNP1, LEPR, AP1S3, ARMC2, MTFR2, GCHFR, P2RX1, NARF, WIF1, STMN1, PDE8A, TNNI1, TRMT10B, HAPLN1, PYCR3, TMEM171, DNAJC27, CDH3, GRIK4, MUSTN1, RFLNA, NDUFB6, ADRA1B, HSPB8, ALB, IL20RB, EDARADD, FBXL2, SMIM5, GCNT1, PHF19, FOXQ1, TMPRSS7, RBM38, SPAM1, CRACR2B, AHRR, ARHGEF11, HMGB2, MYBL1, DEPDC7, NEK2, KLF13, LRRC1, PNPLA6, PSD2, TRIM24, RRM2, GAS2L3, PLK3, BBS4, PTBP1, KLHDC7A, SGIP1, PRDM16, YOD1, CHST3, RASGEF1C, PCDH18, GRHL2, STRN, SNAI1, WDFY2, CDCP1, UBL7, FZD4, TMTC1, PSPH, CDH22, CENPK, MLLT6, FAM110C, CFAP69, TMCC3, SCNN1G, PCYOX1L, DEGS2, CHRM4, STIL, IGSF9B, ACSS2, PLBD1, COL19A1, CIP2A, NPM3, ERCC6L, HK1, MLKL, SLCO2A1, WDR62, ETV3, LRRC31, NHSL1, C1QTNF12, ORMDL3, RNF222, SIX2, FOXM1, TM2D1, PPFIBP2, TNS1, TBC1D7, SYDE2, SULT1C4, ZHX1, HS3ST6, DUSP10, HRH3, ESPL1, ACER1, SLC24A3, THPO, GAP43, ACOD1, SERINC5, CTNNBIP1, WDR93, KNSTRN, TOM1L2, USP49, SERPINB2, BNC1, CYP24A1, NDP, TAF10, FGFBP1, GJB5, OTOGL, RFFL, IGSF21, SIGIRR, NRK, TGIF1, ACP2, GAS6, TXNIP, LRRC75B, FAM184A, ALKBH2, FAM161B, FAABTP, NPY, ATP2B4, SMYD1, DNAH7, NIPAL4, ANLN, ADORA1, FAT1, PLXDC2, PTPRR, CENPO, DRD3, PHYHIPL, MAPK12, OBSL1, SRM, SYNJ2BP, SRD5A1, SEMA3E, BCL11B, GABRA3, MAGI1, SLC35F2, UNC5D, TIPIN, MYOZ2, WNK2, KCNK2, MMP7, KIF25, DUSP14, SLC39A10, MRPL42, JAKMIP2, LMCD1, TRAPPC3L, ARHGAP12, CLGN, SDR42E2, LGALSL, SCUBE3, GLT1D1, RAVER2, E2F7, FERMT1, MOXD1, CDK2AP1, LSMEM1, GGA2, AGPAT2, CA2, TFAP2A, SART1, LGALS2, SPC25, PGCKA1, CSRP2, SLC6A15, ACSL4, SAP30, PKP4, NUAK1, POP1, POPDC1, DNAJB5, BACE2, AURKA, RAB32, SACK1C, ARHGAP39, MPND, CTH, LURAP1L, REEP6, AGTR2, SULF1, CDK1, ANKS4B, CAPN2, MYO1D, CUX2, EPB41L5, CLIC6, NUP42, MND1, RHOC, PKD2, PFKFB3, ZNF593, PNPLA2, COL7A1, NET1, REM1, OMD, EVA1A, NAA10, MID1IP1, BUD31, INSR, ARMH4, MYH7B, KCNJ16, HEPHL1, PPP1R12A, PARPBP, TFRC, LHX9, RORA, TRPM5, SLC7A9, GIT1, MAGI2, HSF2BP, ADGRG6, PARD6B, MRPS18C, GAMT, DLK2, RAD51, PLAU, SDK2, SSBP3, FREM2, TYMS, CRMP1, MFSD2A, GLDC, ZBTB46, NPTX2, FST, CBFA2T2, SAMD13, GMDS, LHCGR, MYO1C, RASL12, RGS4, DIAPH3, DKK2, TMC5, SLC6A1, APBB2, MSANTD4, NRG2, GPC3, UBE2T, PPP1R14C, MEGF6, MYH11, MYBPC3, ADAP2, DRC3, DEPDC1B, KIF18B, TIMCC, ZP2, ZNF385B, CPLANE1, ITGA8, SATB1, SDC2, LRRC19, KRT84, SACK1F, DISP2, SLC38A1, BUB1, PRKX, NCMAP, MYL3, HK2, USP28, BUB1B, SVEP1, ARHGAP18, LRRC3C, CBX2, RNF223, KCNE3, SPTSSB, ATP6V0D2, THRSP, C1orf21, TMEM132D, A4GNT, DCC, MCF2L, ALDH1L2, VEGFA, CTHRC1, NACC2, ANKEF1, SFRP2, ITGA11, AMPD2, ADA, FRMD4B, SOX4, TOGARAM2, EPS8L2, WFS1, CKB, ECT2, JADE1, NFATC1, VEPH1, RASSF6, LRP8, ENC1, KCNMB1, EIF2B2, BAMBI, HOXA10, MYOM1, SCEL, DAAM2, NEGR1, GDPD5, MTR, CDC45, HSBP1L1, SOSTDC1, SLC24A4, CLDN17, IGFBP3, ABHD2, ORC5, TRPS1, SMAGP, DPYD, ZNF536, ALX4, LRRD1, TGM1, ANKS3, MTMR10, TCF7, FRMD3, ELN, SYT9, ACSL3, ECE1, CDH1, INPP5J, MYRF, INSIG1, ANXA7, FGF9, EXO1, PALLD, TMEM11, MCM6, PPIP5K2, ATP10B, MYO1H, ALDH1A1, CCDC186, RAPGEF4, PLEKHN1, OSBPL10, PCNX2, NKPD1, C1QTNF4, TPPP3, TPH2, MYO10, MCM10, HELLS, FRMD7, SHMT2, GRTP1, ZFYVE26, TTC39B, POLR2H, AHNAK, GDF10, TMEM255B, ANKRD22, ADAMTS18, PRG4, FREM1, INHBB, REEP1, CCDC148, NXN, SHQ1, DLGAP3, NIPAL1, KRT78, APCDD1, SPHK1, CERS3, OTOP2, DBF4B, GLUL, KPNA2, CLDN8, ZNF217, GPNMB, ZC3H12C, TSPAN4, EPYC, MYLK, TAGLN3, KCNN2, EDAR, UCK2, PKP1, C1orf116, EIF2B1, EXPH5, RAP1GAP2, ST6GAL1, MYO16, CENPP, PCYT1B, LAMA1, DGAT2, IQSEC3, RILP, LANCL1, KCNK1, EEPD1, NOX1, BCHE, RAB42, FAXC, AIF1L, VWA3A, TMEM132E, PIP5K1B, FLVCR2, MBOAT2, KERA, GALNT3, TSPAN1, ALDOB, PSAT1, GNG4, AKAP5, SLC6A11, ELF3, SMC2, ICOSLG, CCNB3, LDLRAD4, H2AZ2, KLHDC8A, MED9, CNTNAP5, RABGAP1, ZCCHC14, SCD, ANK2, SHCBP1, ARHGAP10, SLC23A2, COL14A1, HOXB4, JAG2, KCNK3, S1PR3, FOXI2, CPXM2, CECR2, SEMA4A, SLC1A4, LRRN1, C15orf62, DDHD2, NEK3, PPP1R3C, TMPRSS4, MIS18BP1, GLYCTK, HDHD5, KLHL27, ESRP1, FABP7, TECTA, HPGD, CDCA8, LCAT, ANGPTL7, CHST9, PENK, CENPF, FNDC1, SLC6A14, SYTL4, DES, SYTL3, PAQR8, CCNB2, C6orf89, PLA2G4F, DEPTOR, TACR1, RASGRF1, PAH, GATM, METRNL, CAVIN1, IQGAP2, SYCP2, CINP, IL33R, PAQR3, COL13A1, GSAP, NPHP3, FHAD1, F10, MARCHF2, DTX4, PCDH20, PTRH2, PBK, VPS9D1, DDX17, KATNA1, ERN1, CSF3R, EHF, CCDC92, HPGDS, SLC9A1, SLC47A2, LMX1A, ROBO2, ANKK1, SSTR2, RNF157, CREBRF, DRC7, EXOSC4, SKP2, MACC1, NEDD9, TRIM23, CCDC83, FOS, CTXN1, PROC, PAWR, GHR, CLIP4, AQP5, CDR2, F3, TUFT1, AKT3, MYBPC1, ZNF366, PLCD3, SCN2B, NEBL, GTSF1, DOCK4, CASZ1, SLC5A10, SPR, KCNH5, SNRPF, RAD18, SLC1A2, CFAP45, LHX2, SH3YL1, SOX3, ENTPD3, UNC119, DLX3, SLC4A7, PID1, TMPO, DHRS7, ABTB2, EMILIN2, ROBO4, CDCA7, ABCA4, UVRAG, GSC, CLU, MSX2, DCBLD1, MOB3C, ASPN, P4HTM, GRAMD1B, ZFYVE28, GJB3, MTA3, LYPD6B, ELOVL4, HACL1, MRPL43, WEE1, DLK1, ACER3, NT5C1A, IL17D, KCNH7, FAM171B, SLC2A13, DLG5, SMAD9, DNMBP, CRYM, CENPL, RAB19, TRAF1, HSD17B2, FA2H, WDR88, MYO5B, KIF22, GRK7, EIF4E, PRDM11, ENO4, AGR2, SACK1A, G0S2, ABCA1, HKDC1, ASAP2, GCC2, SPX, COL20A1, GRAP2, NMNAT1, SGTB, LTBP2, CD82, ALDH1A2, PACSIN1, BDKRB1, GLTP, MPZL2, PLCXD2, WNT10A, PKP3, FANCA, ACOT11, KIF11, FLT1, MIDEAS, PPP2R3C, CFAP97D1, PI15, PLEKHA7, AMZ1, KCNC4, TMPRSS11D, CCDC63, GMIP, SRGAP3, ERICH3, PRKAA2, LMO3, CEMIP, LDLRAD3, DOCK3, CNNM1, CYTH3, EPB41, RCAN1, LRR1, KIFC3, RHOV, SQSTM1, FHOD3, CRB1, MYOZ3, F2RL1, MGME1, PAK6, CCN4, SLC13A3, FBN3, TMEM117, EVL, TPM2, LRP1, NID2, PHLDA3, IP6K2, PLXNB1, ZNF503, NDNF, TNN, TXLNG, MPPED1, SIMC1, ERI2, ENDOU, PLXNA1, QPCT, COL4A6, MBOAT1, TMEM119, ASS1, IRX2, THBS4, ERG28, DNAJB1, TTC3, RCBTB2, UNC5C, EIF2B3, NTNG1, RAB39A, MOS, SHROOM1, TGM6, EBF2, KIF2C, ANO3, PIF1, TRAF4, SYT12, SDCBP2, TOM1L1, AHCY, MREG, E2F8, RASL11A, EPCAM, DCK, WNK4, IRF6, DNASE1L2, TSPAN8, POLE, CWH43, EFNB2, RAB11FIP4, PTPRO, IGF1, SPAST, FSCN1, IL15, LAYN, CABP1, SLC38A4, CDC25A, ARHGAP45, SCARA5, ANKRD6, MAML2, PIK3C2G, UCHL3, EHHADH, HPCAL4, RTN4R, TBC1D19, SOX13, GAL, PTX3, AUTS2, SAV1, FOXP2, RHPN2, ADGRD2, ATL1, DNAH17, GTSE1, FHL2, STK36, ACKR3, HASPIN, SALL4, FAM162B, RAPH1, ST8SIA4, TNNC1, RPL36, SLC34A2, SNX7, IL13RA2, SH3TC2, OTUD3, RIPK4, ITM2C, RPL29, ROPN1L, TP63, TANGO2, BMERB1, ZBTB25, ADAMTS6, OVOL2, SARM1, SPRY1, MELK, KLHL5, RIDA, PRC1, DHRS11, ANO5, SH3RF2, PLK1, GNMT, ADAMTS14, TRHDE, CAT, PTPRT, EREG, SKAP1, UBE2QL1, SP1, RAB17, EPB41L4B, PCNX4, TRIM29, LGALS1, GPR160, CRISPLD1, PLA2G6, WNT7B, NRSN1, CFAP46, PIM1, MFAP3L, LTBP1, NCAPD3, AUH, RBX1, CYP4V2, PNPLA4, VTN, MFGE8, GLI1, PLEKHF1, TDRD12, KRT80, TRPV3, NTM, SH3GL2, EPAS1, PIWIL2, LPCAT3, CIT, DGKD, NMRK2, SH3PXD2B, MYB, PDE7B, CLDN5, TMEM54, PLVAP, FADS6, SENP8, COL8A1, KAZALD1, THRB, BDKRB2, TOMM34, KLHL4, RNF208, VIPR2, RTN1, FBXL22, EPN3, KLF15, SEMA4G, DNAAF19, ALDH8A1, RND2, DCTD, CCDC69, CYP26B1, ZFHX3, ITGB8, STK32C, SPTBN1, LIPE, NOP56, ACACB, NHERF2, DSP, PLEK2, SLC7A11, RCC1, NT5DC3, MISP, KCNIP3, EPHA7, ACTC1, DOK4, CTNND2, CENPE, NEXMIF, FGF16, LRRC8A, MGAT5B, CDK5R1, TSEN15, GSTK1, COMP, MET, FEZ1, TGM3, GNE, METTL21C, MARCO, NECAB2, CNGA2, NRG1, PAK5, NT5E, ATP2C2, NPR1, GRB7, LNX1, HOXA2, CORO1A, ASTN1

Column: pone.0107574.s002.xlsx-Sheet1-Unnamed_79
Caption: and skin fat were much larger than between time points within tissues (Fig. 5, **Table S2**)  Differentially expressed genes between sample pairs. (XLSX)  Click here for additional data file
Genes (703): SHROOM1, IP6K3, TRPC3, PHKA2, PDGFRB, EHHADH, MNS1, IGFN1, CAPN6, FAM20A, NDNF, FRAS1, ASB18, DBI, FMOD, RAB11FIP5, PKD1, DBX1, CCN2, PLA2G4F, ELAPOR2, OLFML1, RASL11B, C6orf52, CECR2, SHROOM3, FBP2, SZT2, ALG8, PARD3B, COL4A5, GJA4, SMYD1, ADAMTS14, FCHSD1, CSNK1E, MSS51, WASF1, CADM2, TRIM71, LRRC30, DCX, AGPAT3, TGFB3, KLF2, NRG1, IGSF10, PIK3R6, CNTN4, PCSK6, ATP1B1, AOX1, ETNK2, PIBF1, ITGA11, RORA, COMMD10, PKM, RREB1, MARCO, ERG, REEP3, HSD11B2, MME, L3MBTL3, NTN4, ADAMTS8, ARVCF, TANC2, CHN1, CEBPD, SCARA3, LPL, PLN, COPB1, DLEC1, CHRNA1, C7, FABP3, CNKSR2, PRPS2, MYOG, ECM2, DPF3, RBP5, SCD, REEP6, TEN1, EYA2, ASB14, KIAA0408, SPOCK3, DMGDH, PABPC1L, ADAMTS19, PYGO1, MVP, THBS4, BDH2, UBE2T, ITGBL1, BLM, P2RX6, MYOM3, FEZ1, NECTIN1, TMEM38B, ALK, SHISA2, LEF1, MAD2L1, EZR, GLDN, ATF3, NUF2, NSDHL, MTFR2, CENPO, SDF2, ZNF281, DNASE1L3, DENND11, LMOD2, UNC13B, PDGFC, MOGAT1, FITM2, PTCHD3, OTUD1, CCDC15, CDCA8, SLC9A6, TSPAN4, ZNRF2, RHOBTB2, ST3GAL1, JDP2, KREMEN1, FAM180A, PPP2R2B, SLC1A2, FRMD3, FAAP100, DENND2C, KCNH6, ABTB3, ACAT2, AHNAK2, TCTN1, TMEM255B, RPS23, SNAPC3, SSTR4, HSPG2, SGO1, CYP27C1, HBA2, MYL3, SRSF4, ABLIM3, FOXO6, CDC20, KCNJ5, RAB39B, KCNAB1, KDM6B, ITGB4, PRTG, HACL2, LIPG, TNFRSF13B, AKR1D1, SCG3, IGSF11, MAFG, MALL, FAR2, ABCC5, STRBP, SDK2, AHCY, SRPK3, MSRB3, ZNRF3, PLXNA2, CNEP1R1, MELK, ROBO2, CSRP2, LMO1, MYH15, FOS, P2RX4, DUSP19, ADPRHL1, FIBIN, CA13, LRRC75A, KIAA1958, CKAP2L, AGRN, NHS, MEGF6, LECT2, PRR11, PDE4D, SAMD11, NEK2, DESI1, CSRP3, TMOD1, USF3, TSEN54, PHTF2, ACSF2, ME3, NEURL1B, PRXL2A, KIAA1143, DCHS2, JADE3, TMEM35A, ADGRL3, AGBL1, TPM2, STARD4, SRPK2, GPR157, KITLG, APCDD1, GPD1, RNF217, LRP1, RNF208, CEP55, ATP6V0D2, PPIL6, RPS6, PTGFR, ADAP1, FAM131A, PRC1, SLITRK3, FAAH, FKBP1B, FBN3, KCNG2, NOX1, HFM1, YDJC, MATCAP1, GPI, KCNJ9, KLHL29, SKA3, TPX2, SLC12A9, JUN, CYP26A1, PNPLA2, MYL10, ABCA4, ZBTB16, SCG2, HSPA5, TSHZ2, UTS2R, STOX1, DIPK1B, MYBPC1, CHRDL1, HKDC1, HIPK2, DKK2, MIGA2, PTHLH, CNOT3, TSPAN3, SLC29A4, NT5DC2, DDIAS, LPIN1, KIF20A, JMJD6, ATP1A1, LRRC8B, SPTB, CHRNA9, ESPL1, ITGB3BP, LRP4, DNAH7, ANKRD34B, NOL6, ADD2, TAP1, NCAM1, SNTG1, KIF24, PANK1, CHAD, SORCS3, TRIM63, GPT2, HMCN2, CTHRC1, DPH5, STK4, DTX3L, FNDC5, CSRNP1, PLXNA1, WNT9A, IL21R, PAK1, PEX11G, POLA2, FGFRL1, LSS, NWD2, KMT2D, MEST, TAS1R1, MB, AMPD3, ARRDC3, FN3K, RFWD3, FOLH1, SERINC2, FGL2, IFT52, SLC22A16, TNNI1, RGMA, MOB3C, SPNS2, FHIP1A, GLDC, ADGRF5, EFCAB5, ATP10B, SDC4, GIPC2, ASB4, LINGO1, RRAD, PFKM, FBXL17, SREBF2, RPGR, SLC22A3, ARRDC2, LYSMD4, FIGNL1, SARDH, MAPKAPK3, CCNF, KIF22, CNNM1, B4GALNT4, RFTN2, GLIS3, DNAJA1, FBXO32, KIF17, STOX2, STK17B, KANK3, IGDCC4, TMEM53, CYTH4, MUSK, ZBTB39, CRABP1, RNASEL, CTBP2, RPL3, ZMYM3, SLC22A15, NECAB3, IGF2BP1, PITX2, COXFA4L2, NPNT, TMEM132E, CHAC1, DNAJA4, LINGO3, COL20A1, MYOZ2, NASP, ATP2A2, PDE2A, DNAI1, ENPP2, CISH, TTPA, MAT1A, MYCBPAP, EGR1, IGF2BP3, WNK2, MC5R, TMOD4, SORCS1, GABBR1, HBM, SFRP2, MAP1A, GALNT3, NKAIN4, GUCY2D, GADL1, THY1, RCAN2, MFSD2A, CBS, CELSR3, GEMIN6, CROT, GSE1, TNN, SHF, EDA2R, GPR19, ARHGEF28, CTNND2, ENTREP3, TGM2, PADI2, LRRC38, MYOD1, RPL3L, RHOC, RASL10B, ACP6, ING2, TMEFF2, GPR176, CRYAB, CFAP68, VPS37B, PM20D2, RAB27B, SNCA, BICD1, KIF18B, ZNF821, NFIL3, NPHP1, SH2D5, BUB1, LDHB, GABRG2, MGAT5B, COL11A2, ADAM12, MAP3K8, TSPO2, DOCK4, IGF2BP2, LIN7A, BARD1, KY, RAB31, CCN4, PRKCZ, FZD7, UGCG, MIPOL1, TCF7L1, XPA, HYAL1, HNRNPK, CCDC69, FAS, WDR6, CHRNG, TAS1R3, GGT7, IFT57, LYVE1, DIO3, PLAGL2, SNAI1, PHLPP1, BRINP3, ISM1, KCNQ5, NQO2, HSPB7, NTRK2, ATOH8, GSDME, DACT2, PIGG, SLC6A6, CDH12, SLIT1, SFXN1, LRRC40, PLEKHH1, RGS5, VEGFD, FHL1, TRABD, MAP3K15, PRKX, E2F7, RNF122, DHCR24, TTC16, SLC30A5, CSMD3, PMP2, ASAP3, SHTN1, CLEC19A, CLEC3B, SHISAL1, WIF1, SCUBE2, DHRS9, TNFRSF6B, SFRP4, RGS9, LAMA5, RHBDF2, ACTC1, MCUR1, GRIA3, NRGN, SENP1, LHX1, FOXP4, CDH19, SLITRK4, STAR, ELMO3, HOPX, MYOT, EPDR1, LPAR3, FBXO25, LZTS1, PPDPFL, AP4B1, ECE1, KLF15, HSPH1, IL18RAP, GTSF1, SLC7A10, POPDC2, TRIM9, E2F1, CDK14, COCH, MMRN1, PTPN23, MYMK, PCP4, EEIG1, AHDC1, UNC13C, TRPM8, ATP8A2, NLRC5, BTG2, MUSTN1, FGFR1, CUBN, ALDOA, TGFB2, SLC25A19, DGKH, SLC41A3, PHKG1, PRKG2, CLSTN3, RSAD2, ADCY2, MYLK4, CASP2, HAPLN1, MX1, KLHL40, COL4A6, ZCCHC4, WNT2, TCHP, ADGRG2, MACF1, SNX29, INSIG1, CDC25A, PLK1, HSPA8, ESR1, CAMK1G, NPM3, MMP27, ABHD5, NCAPH, RASSF6, FRMPD1, NRF1, SMC2, MMAB, DKC1, C18orf54, TPI1, FHL2, PCSK2, NAV1, NFKBIA, SYT1, SYCP2, ADIPOQ, DNAI4, SLC9A7, C1QTNF3, TMEM237, BCO1, OMD, BARX2, FES, TNMD, SLC9A9, TENT4A, CKAP2, FADS6, CENPM, FGF12, MMP24, MYLK, ACSL6, KLF10, PPP2R3B, TFPI, ELAPOR1, GPC1, FAM184B, CALML4, DRC3, TMEM171, SYNJ2, CYP51A1, EPN3, TNNT2, PDLIM1, NUDT13, JCHAIN, AP3B2, HMGA2, CFAP57, SLC9A2, SYNPO2L, MRPL50, PTPRF, MID1, TPM3, KCNK15, CRB1, KCNMA1, SETD2, CLDN14, CELSR1, SH3PXD2B, CNR1, LDB1, SLC38A4, FOXO3, RBMX2, PTGDS, RUBCN, MTCL2, DONSON, KIRREL1, KLHL33, BCAR3, BCAS1, SLC35A3, GASK1A, FCSK, RIC3, LRFN2, ANGPT1, PCDH17, STC2, MYO7B, GALNT14, BTG1, ZGRF1, OPN3, ETNPPL, LOXL2, PHF19, UCP3, MICALL1, CNPPD1, TUBB

Column: pone.0107574.s002.xlsx-Sheet1-Unnamed_92
Caption: and skin fat were much larger than between time points within tissues (Fig. 5, **Table S2**)  Differentially expressed genes between sample pairs. (XLSX)  Click here for additional data file
Genes (1059): RASGRP1, IFNAR1, ITGA9, AQP1, TMEM108, SDC3, MYBPC3, SLC44A2, SLC15A2, LRRN1, PLEKHA8, DISP1, MYO1B, CASP2, MMP11, CACNB4, CABLES2, LPIN2, GRIA3, SH3GL2, DAPK1, NUAK2, BLVRA, SLC25A27, SYT6, ITPR3, SLC2A9, ADGRG6, PLCB2, CD74, ZBTB21, HOXB8, ZDHHC3, SNCAIP, SLC38A6, DOCK9, NEURL1B, C7, LGALS1, CASTOR1, LPL, DNM1, ZNF385B, CA13, PCSK2, ADGRA1, C1QTNF4, VWF, PLXND1, FOXO1, LRRC8A, CDC42, COL4A2, SRF, MAP3K7CL, ITGA8, ARHGAP15, MAFA, TSPAN15, DGKD, USF3, PPM1H, CMKLR1, CHRM3, IL18RAP, SLC16A1, THBS3, P2RY8, UNC13C, HMCN2, RGS3, LRP4, LHX1, MFSD6, VOPP1, NR4A3, CHAD, PDGFRB, PROM1, CPLX1, ALS2CL, OCLN, KIF14, ARHGAP27, BCL6, CNPPD1, CADM2, KEL, CLIC2, FZD4, COL4A6, FKBP1B, TNNC1, SPRY4, EDEM1, CITED4, NAV1, VTN, PCGF3, TMEM51, INSC, ABRA, CADPS2, KLHL29, JADE3, SYTL4, HHAT, KIF24, WDR36, TRPM8, TSHZ2, SCARA5, MBLAC2, COL11A1, FOS, DCLK3, CH25H, CTBP2, TIE1, CSMD3, TBX3, TFF1, ADPRHL1, PITPNC1, LY96, CAB39L, CHCT1, FHOD1, ANGPTL5, GGT5, PPTC7, ZC2HC1A, TTPA, ATP1A1, DGAT2, RASGRP3, MTMR12, PFKFB3, TLCD3A, PLK2, KIF17, P2RX6, C5orf34, ABHD6, SLC29A4, CPN1, MKNK2, SLC45A4, FABP7, HSPA12A, GM2A, CPNE8, FGL1, TMOD3, BCL10, TNFRSF21, MTHFR, CFTR, PTPN23, GEM, S100A6, CLHC1, ZNF366, RASGRF2, THY1, PALB2, FASTKD5, LIFR, PTPN3, KLHL6, FGD5, PAPLN, ERAP1, COL8A1, RASGEF1A, ARAP3, ZFP36L1, ASAP1, COLGALT2, ROR2, TBXA2R, EPHA5, SPHKAP, ATP8A1, ANKRD1, NAALAD2, RFWD3, CNR1, WSCD1, ASXL3, KCNK2, PARP4, ASB18, S100A16, PPP1R14C, ABHD10, RNF207, RBFOX1, PPP1R27, GALNT16, LRRC20, BCAR3, DUSP6, MYO1C, RSPRY1, ABCA1, KLF6, PIEZO2, LMO2, CASKIN2, GTPBP8, DUSP8, ATF3, SZT2, HVCN1, EMP1, GNAL, FES, PLVAP, GPR68, ID3, TACC1, GGT7, HBA2, RPL37, ARHGEF9, WNK4, HYAL2, FOSL2, ACOT11, ALK, LMCD1, CACNA1H, KLF11, PRR5, THBD, HJV, MPEG1, ATP1B1, MECOM, SPIDR, HLX, SPNS2, HTATIP2, ITPK1, MMP27, INF2, MRPS30, SRPX, CA2, ENPP2, EGFLAM, PLEKHG1, TPM2, TC2N, MAP9, FBXO32, ID2, IGF2BP1, UBTD1, WIF1, UNC5B, KLHL33, SARDH, CTNND1, MYLK4, ENTREP1, HHEX, RRH, RFESD, BAIAP2L1, LUM, HMCN1, MYL4, SCN4B, ANXA1, JAM2, NHERF2, SLC25A30, FHL1, SHF, PHLDB2, SERPINF1, RETSAT, KCTD21, DCBLD1, SLC6A4, LYVE1, GAD1, PARVG, MGP, CSRP1, CCN1, EGR1, HEG1, PAPSS2, NDRG1, POSTN, SERPIND1, ZBTB7A, UPP1, PRSS23, TNXB, PLN, SPOCK3, WDR88, FHL2, GPR183, TNFRSF1B, THRSP, KBTBD8, DISP3, NKAIN4, CPS1, LYN, INPP5D, GAK, HIPK1, GINS1, MMRN1, HSD17B11, KCNJ8, TMC3, GRK5, ANGPT1, FAS, ABHD5, ITGA2B, ACER2, GAMT, LDB1, HOXB4, HSPG2, PGPEP1, FBN1, TCF4, HBM, DSCC1, CCDC85A, LMOD1, ABCG5, SLC2A5, CAMK1D, ITGB2, TCF15, HOOK3, LRRC8C, ZBTB20, MYOZ2, EBF1, GNB4, CLEC19A, GLIS3, HSPB7, THSD1, FBN2, RPS6KA2, DAAM2, PODXL, ADAMTS19, DCN, MCF2L, TMEM38B, ELOVL7, GRIA2, MTO1, DNASE1L3, SLC24A3, FOXP2, CAV3, PXDC1, PTPRC, GPSM1, NLRC5, RADIL, GDF11, COL28A1, B3GNT9, ELOVL6, FBXL22, STAB1, ELK4, COL1A2, CAV2, GDPD5, PRUNE2, PLCXD2, PDE4B, SELP, TMEM150C, OLFML3, ARHGEF6, GRAMD2B, MMEL1, RIPOR1, NDNF, ADORA1, RHAG, TMEM154, APBA1, PCDH15, AGO2, HOMER2, RDH10, PENK, CHDH, SRPK3, SCML2, RBPMS2, POU2F1, RFTN1, ITPRIP, BSG, EFNB1, DLC1, PHYHD1, OSTM1, MICALL2, GLDC, RAPGEF4, ADRA1D, THNSL1, SCN3A, ANOS1, TPPP3, BEAN1, IGFN1, THAP1, F10, HELZ2, PHLDB1, SFXN5, MBD2, LYPLA2, CPZ, HYAL1, EDA2R, SLC25A22, MB, KRT23, SPON2, NBEAL2, FAT4, PPARGC1A, PBLD, EGFL6, CCND3, CDK6, FMNL1, TCIM, LECT2, OTUD1, EML6, ANGPT4, CYBRD1, CD274, AGMO, PTCH1, AGTR1, CHP1, EDNRB, LCP1, REM1, GNAI2, ZBTB39, TMEFF2, EXOC3L1, CYSLTR2, SSH1, CARMIL1, PPDPFL, PLCD3, NLGN1, PRKCE, ARHGAP45, RGS12, LRRK1, SULT1E1, FNBP4, CMTM7, RNF144A, TESK1, ARHGEF26, TMEM116, IL13RA2, USP31, PCDH18, F2R, OXSM, SLC40A1, LPAR6, SMCO3, ITPR1, CDO1, TUBB1, CBL, NPTX1, VSTM4, MAT1A, EPHA3, TAP1, ACAP3, EMCN, KIAA0408, SHROOM3, TANC2, PICALM, GRTP1, GLCE, TNFAIP6, TRIM63, BTG2, PRSS12, BCO2, EGFL7, PELO, PLEKHG5, HCN4, BTC, ACTC1, ARHGAP26, TMEM100, DCHS1, SOX18, PIM3, DAGLA, KNSTRN, LACTBL1, PDK4, CCDC134, ARHGAP31, OBSL1, MACIR, SLC60A1, MRPL50, LPAR3, ELOVL1, LAYN, SLC16A12, THBS4, TBC1D16, FANCC, SHROOM2, DIPK1B, GPD2, EYA1, PDGFRA, COL10A1, CCN2, UBN1, COXFA4L2, INKA2, ZBTB16, MYLK, MFAP5, CALCR, MEGF6, PITX3, HSPA12B, MAML3, CRYAB, DGKH, LIMK2, PTBP3, ADAMTS9, TEC, MTCL2, SLITRK2, NLRX1, GTF2IRD1, ARHGAP42, HSF2BP, TNC, PDLIM1, BLNK, KLF13, PCP4, DLL1, C1QTNF1, CA10, ABHD2, SLC5A3, ELK3, HOXB7, MYOM3, ITGBL1, TMC6, F5, TNFSF10, RNF20, GMFB, RC3H1, TDO2, AMOT, STK4, TTC33, ABCC4, TNNT2, CENPO, FBP2, RAPGEF3, NOTCH1, SPTLC1, KIAA1549, SLC43A3, SECISBP2L, BNC1, ARRDC3, ABCG8, ADAM23, THBS2, NGEF, LHFPL2, PIMREG, ZBTB46, MYH9, FCHSD1, LRP3, ARHGEF16, MAB21L1, RFLNB, MMRN2, RHOG, BCAS1, SQLE, MGAT4B, TEK, ALB, SLC12A9, MCUB, ST8SIA2, HKDC1, NKAIN3, PPP1R3B, DEPDC7, SMPDL3B, CMIP, ACO1, PGP, GAB3, CNTFR, SP1, JUP, TMOD1, ST8SIA4, NTNG1, ADGRG1, TCF12, TLL1, KDR, DLL4, MMD, SLCO2B1, C1S, FGF18, THSD7A, HSPB8, EVL, STPG1, TRIB1, CRTC1, NKD1, PPP1R16B, PHACTR2, FILIP1L, DZANK1, ACSBG2, GUCY1A1, S1PR1, LGR5, ILDR2, METTL24, AQP7, HSD11B1L, GIN1, GATM, IGDCC4, CLU, NUAK1, SGSM2, ADGRF5, NPDC1, CCDC88C, BRINP3, PCOLCE2, SLC8A1, P4HA3, STAB2, RAB11FIP5, IRF7, RPS27L, SIK1, CCSAP, CYP26A1, SCD, TSPAN6, COL4A5, GATA3, MYCT1, WTIP, SLC25A48, RHOJ, DIPK2B, HPSE, TBX15, S100A11, NR5A2, COL4A1, CMKLR2, FADS6, ZNFX1, KCNJ15, PRPS2, PRCP, ITGA1, EHD4, JCAD, MED13L, PDGFRL, RHBDF2, BMP5, IGF2BP3, HIGD1A, LCP2, METTL21C, RSPH3, LZTFL1, TMEM161B, ERG, PHF11, CPXM2, IGF2BP2, NOVA1, ARRDC2, CPT1A, CD34, AMPD3, EGR3, ATP2B2, SYBU, FRYL, SLC29A1, REST, VAT1, LAPTM4B, SLC22A5, PPP4R4, P2RX7, BAIAP2, TLNRD1, SLC46A2, CACNG4, FAM171B, SSTR4, ZCCHC9, L3MBTL3, MYO1F, TSPAN18, GRK6, TPST1, ROBO4, MARVELD2, COL26A1, EPAS1, MUSTN1, RNF213, RAD9B, EPB42, GRIA1, EPHA2, LATS2, ALDH1A3, OLFM3, CRIP2, PTPRM, FARP1, MYH7B, ATRNL1, B2M, PDE2A, CLDN5, PRKCB, GRIK2, CAVIN3, DENND3, PTK2B, SLC9A5, GUCY1A2, FMNL2, NTMT2, RERGL, ATXN1, MAGI1, CABLES1, HTRA3, SCD5, WASF2, ACKR2, SH3TC2, CCNY, FAR2, GRAMD1B, C2CD2, FCSK, GJC2, TLE1, RGS5, MAST3, KERA, ZDHHC8, TBC1D2, ISG15, IPMK, IGSF11, SLC4A11, SCN2A, MAK, POF1B, ARHGEF28, PDCD2, MAML2, SOX4, MAOB, LYSMD4, MOXD1, SCARF1, ANGPT2, RALGAPA2, TEKT3, SH3BP1, NALCN, CORO1A, ARHGAP25, LRFN3, PROSER2, SERINC5, DACH2, ARL4C, PRTG, AR, RRAD, CSF2RB, TNNI1, SH2D3C, PHLDA2, MEOX2, GPR156, SH3BP2, CD38, FGF7, ZDHHC2, ENG, TTYH3, CPA6, IL21R, PIK3CD, WWC3, CALCRL, KLHL34, CALML4, SLC22A16, ADGRG2, IL15, CCND1, APOLD1, TRIM14, ENC1, ZNF608, CKMT2, SPATA13, MORN4, TGFBR2, B4GALT5, CHST11, MGAT5B, ISM1, ESAM, GNAI1, NRF1, SEMA3D, B3GALT4, DLG2, OGN, NCF2, TJP1, LURAP1L, MYBPC1, PCYT1B, LDLRAD3, PDE4D, ST6GAL1, GJC1, THSD7B, TAS1R3, ATP10B, LIMS2, KIRREL1, DACT2, RGS18, CHST14, COL3A1, NIBAN2, NAXD, CD2AP, NOX1, BICD1, AHNAK2, CDK14, JAK2, SDC1, ELP1, MAP2K3, GATA2, GUCY1B1, PCDH19, UGCG, NWD2, NR3C2, RNF135, SLC8A3, CBS, ACSL4, CALHM5, NUDT4, METRNL, CASR, MDH1B, POLA1, GPR157, GNMT, COMP, TP53I11, PIGC, SDK1, TEKT1, KAZALD1, FLI1, NHS, SORCS1, HFM1, F3, IGSF10, HEBP2, KIT, MPRIP, KIAA1328, ANO6, CLDN14, PTPRT, RASSF9, TNRC6B, STX1A, CMTM8, DACH1, ARHGAP18, ANPEP, PLEKHN1, LBH, RAPGEF5, KCNQ1, KDM6B, TRAF5, COL11A2, CDH5, MC5R, ADD2, COL20A1, IRAK1BP1, DNAJA4, GNA14, ASAP2, MAP1LC3C, TMEM208, CREB3, DOCK8, TUFT1, LAPTM5, EOGT, GARRE1, ADIPOQ, DNAH5, RNF217, ATP10D, SERTAD4, TJP2, TNMD, COL21A1, DYRK3, CLCN6, TUB, RAMP2, FAM124B, IKBIP, MPDZ, PTPN12, RASSF2, COL12A1, GALNT12, PIGH, SPRY3, S100A4, CHAC1, ADGRL4, HID1, KITLG, JUN, CEBPB, CDH12, HS3ST5, ETS1, NME5, PREX2, ATP8A2, TES, H1-0, PAMR1, SNRK, GALNT15, SDK2, FLT1, EPCAM, ETV3, PIK3R5, DHRS12, CAMTA1, PYCR3, ACKR5, GAN, TMEM26, PDGFB, BTBD8, ZNF835, HPGDS, PCDH1, PPM1F, OTUD7B, SEMA3G, STXBP1, DMRT2, C1QTNF3, FOLH1, RETREG1, CNTLN, ENAH, EDN2, IRF1, CAV1, TPD52, NIPA1, FBLIM1, LCA5L, HTR7, ACSM3, DMGDH, OSBPL6, MACF1, AKR1D1, ZNF710, KCNS1
